Paper: PMC12779718
Source: Rummagene, which extracts columns of genes from supplementary tables. Genes are given as human symbols even where the study used another organism, and not in the table's order.

Column: 10565_2025_10109_MOESM1_ESM.docx-2-Gene
Genes (20): ACTB, AKT1, APP, BCL2, BDNF, CACNA1C, CASP3, DDC, EGFR, GRIN2A, GRIN2B, HIF1A, IL1B, IL6, MAOA, PLCB1, SLC2A1, STAT3, TNF, TP53

Column: 10565_2025_10109_MOESM1_ESM.docx-3-Ligand_Receptor
Genes (5): ACTB, AKT1, EGFR, TNF, TP53
